Source: Rummagene, which extracts columns of genes from supplementary tables. Genes are given as human symbols even where the study used another organism, and not in the table's order.

Genes (13): ACE, CETP, CYP2C9, CYP2D6, CYP3A4, DRD2, HTR2A, MAOA, NAT1, OPRM1, SLC6A3, TPH2, VKORC1
Column: v1.xml-Table_2-Gene

Paper: PMC4169001
